Gene lists read by software from the paper's tables and supplementary files (Rummagene). Names were converted to human gene symbols, whatever the organism studied; row order is not kept.

Genes (84): ACTB, ANGPTL4, ANXA2, AREG, ARF4, ASNS, B2M, B4GALT1, BCL2A1, CALM2, CD44, CD59, CD63, CDKN1A, CTNNB1, CTSL, DHRS7, DLC1, DUSP4, EIF4A1, FABP5, FBXO32, FHL2, G0S2, GADD45A, GAL, GLIPR1, HLA-A, HLA-C, HMGA2, HSP90B1, HSPA5, IER3, IL11, IL32, ITGA2, ITGAV, JPT1, KLF6, KRT7, KYNU, LAMB3, LAMC2, LGALS1, MAP1B, MT2A, MYL12A, MYL12B, NT5E, OCIAD2, OPTN, P4HA2, PDIA3, PHLDA1, PLAU, PLAUR, PLEK2, PLK2, PMEPA1, PTHLH, RPL22L1, S100A11, S100A13, SAT1, SDCBP, SERPINE2, SH3BGRL3, SMOX, SMTN, SPHK1, STEAP1, STK17A, TFPI2, TGFBI, TGM2, TIMP1, TMSB10, TP53I3, TPM1, TRIB3, TUBA1A, TUBA1C, TUBA4A, UBC
Column: 41467_2020_16066_MOESM5_ESM.xlsx-conserved_upregulated_genes-Gene
Caption: our own gene set of 86 conserved upregulated genes and 17 downregulated genes (Fig. **2**)  Supplementary Data 2

Genes (17): ACAT2, AGR2, ATP1B1, CDKN3, DHCR24, ELF3, EPHX1, FOS, FTL, GINS2, H4C3, HCFC1R1, KRT18, KRT19, KRT8, PCLAF, PLAAT3
Column: 41467_2020_16066_MOESM5_ESM.xlsx-conserved_downregulated_genes-Gene
Caption: our own gene set of 86 conserved upregulated genes and 17 downregulated genes (Fig. **2**)  Supplementary Data 2

Paper: PMC7195456
